Paper: PMC3978461
Gene lists read by software from the paper's tables and supplementary files (Rummagene). Names were converted to human gene symbols, whatever the organism studied; row order is not kept.

Column: bcr3612.nxml--Loci_ID
Caption: the discovered DMR to distinguish between cancer (cases) and healthy controls. We have screened **2**  Frequencies of DNA methylation in control tissue samplesTITF1HOXB13NR2E1HTR1BHMX2BC008699SLC38A4FLJ32447WT1TMEM132DNKX2-3GHSRONECUTLHX1SIX6CA10CHRPOU4FPHOX2B
Genes (14): PHOX2B NR2E1 GHSR LHX1 NKX2-1 HTR1B SIX6 TMEM132D SLC38A4 NKX2-3 HOXB13 WT1 CA10 HMX2

Column: bcr3612-S2.xlsx-Tumor-Control-Name
Caption: DNA for microarray experiments was extracted from **2**  Additional file 2List of the differentially methylated regions obtained after processing of microarray data as described in the Methods section  Click here for file
Genes (1004): BICD2 PDXK RAB17 GPR149 WT1 ADAMTS20 GCC1 HOXC13 GAS1 LRRN4 BEND4 ADAM19 HOXA7 TEX35 SMARCD3 RAB11B SLC12A8 ANKRD13B DBX1 SFRP4 ERMARD HPS1 ZNF454 FAM219A FOXRED1 NRXN1 EPDR1 ARSI HOXA10 HTR4 GGT7 BHLHE23 HS3ST3B1 TAS1R1 BRWD1 SLC38A4 KCNK10 DPCD CA10 LBX1 EPHX1 PHLDB1 MEGF11 GALT PRDM12 TEAD3 CNTN4 CYP26B1 DOK5 TLX1 TRHDE CNPPD1 HTR1A TMEM204 HMGA2 GABRR2 LHX9 CD34 DMRTA2 SEMA5B PPP1CC CIDEB C1QTNF1 NETO1 H2AJ C20orf173 PDE4DIP POLL NUP62 PAX9 HSD17B10 HAMP KCNJ6 PXN IMPDH2 GNA11 HOXA5 RPRD1B GLUL CRYAB CITED1 ACTN2 DOK6 SLX9 WDR77 MLLT6 CDH8 PFKFB3 SIPA1 ATG9A PTF1A CSMD1 PRRC2B MCOLN1 SOX2 DDX54 KANSL1 KCNA1 CREB3 PLAT FEV GPR88 PAX6 ADAMTS9 HMX1 SLC5A1 ARHGEF10L LPXN NRSN1 MAEA RGS20 LSM11 PSMD2 OTP DLX5 FERD3L SPTBN4 HS3ST2 NELL1 ZIC5 ZNF746 CDKN1C PIP4K2B CDK5R2 ENTREP3 PRLHR PITX1 RBPMS FLRT2 STARD3 LYPD5 GSX1 FOXP2 FOXA2 PACSIN3 RALGDS GLMP AP3D1 MSC DUOX2 CACNA1E SYNJ1 TCF12 CCDC8 CAVIN3 GREM2 SLC6A5 MMACHC PDGFA DLEC1 GPR37 CTSZ PPM1F RGS7 UBA52 SV2C ANKZF1 FGR LHX8 CLTCL1 UBE2M MTSS1 CRMP1 EREG ZNF3 LY6G5C GRM1 MED8 TMEM200A CAV2 TNNT1 QSOX1 HAAO AMDHD2 ZNF560 GLT8D2 CDHR1 TUBB2B TCFL5 CNIH3 ATP6V0A1 PLXNA1 EOGT NCALD PDLIM4 ANKRD34B LSM6 SCAMP3 NPEPL1 SZT2 DDAH1 KCNT2 SLIT2 SLITRK1 ZNF384 ADCY8 WNT3A CEP95 UGT8 FBXO38 FEZF2 SARNP NFATC3 GPAT4 GNA12 CLK2 PHOSPHO1 ADAMTS5 GALNT17 ATP5MGL PCDHGA7 GCNT2 STAT5B BRI3 UBE2Q1 LRFN5 NXPH2 NES NKX6-1 DOC2B NKAPL GHRHR FOXD4L4 UBE2F RESP18 MRTO4 EPHA4 FGF1 TRIM67 ID4 RPP25 COL21A1 PCDHGA5 NKX1-1 SIX6 IGDCC4 ISLR2 ONECUT2 ABHD14B PCDHGB5 CSRP2 MPG SLC35G2 NKX2-1 FMO1 PCDH20 XAF1 PTPN14 E2F8 GHSR APBA1 GRIA2 CLDN11 WNT7A PCDH7 SSTR1 TINF2 SCG3 GYPC OTX2 TSEN54 NMT2 SYNDIG1 KMT5A HBEGF PAX2 PCDHGB6 SRCIN1 MZF1 TBXT OGFOD2 ISG20L2 HOXB8 BARX1 PRPF40B NOL4L PSMB8 PROKR2 GPBAR1 PCDHGB3 ITSN2 TSKU DGKG PCDHGB4 PABPN1 ABHD14A LRP5 WNT1 CHRM2 SLC26A5 MEOX2 HYI VCAN DNAI1 AAK1 LHX5 PCSK5 BOC SNX27 CLEC11A EN1 HOXD12 EOMES DCAF17 ZBTB20 SYN2 GSX2 TACR3 WWTR1 KLF6 XYLT2 CDC20 POU4F3 DAXX APCDD1 FDPS NFIX GDF6 MAP3K14 RITA1 PER1 GPR83 HSPB2 EVC2 RASL12 RPL37 ADA2 LHFPL3 CDKN2A UST NEUROD1 PGF PRC1 GPR139 COL4A6 TWIST1 STMN2 MTNAP1 ABAT PCDHGB1 RARA BCL11B PPARA ITGA4 GDF10 SCARA5 MIMS2 SOX9 PDX1 HOXA4 NPTX2 GUCA2A CBLN1 BACC1 INO80 CFB DCTN2 S100A4 CNRIP1 VSX2 CXCL14 PHLDA3 MMP9 HAND2 GPT2 TOX2 TRPV3 PRKAG1 OLIG2 RUBCNL RNF167 SURF2 DKK2 LHX4 HOXC6 PCDHA10 AMOTL2 SRPRA SIX1 PCDHA3 GRM7 NEK11 MALL SCUBE3 COL2A1 HS3ST1 PRKCG CDH2 TRIO SLCO4A1 NRN1 ACVRL1 PRDM11 DGKD HOXB13 TF BHLHE22 ZBTB22 ZFP28 MSL2 SAFB ACSS2 FKBP5 BMP3 EXT1 NRG1 SURF1 VGF PCDHGA10 NMNAT2 XKR4 ASTN2 SPSB4 DLX1 PCDHA2 CACNG7 ALX4 SPRTN PCDHGA6 HOXC4 RBP1 PCDHGA1 CHST2 PARVA DCHS2 SLC18A2 TMEM208 ZNF24 PCDH17 GAS7 SKOR1 TMEM53 NDEL1 STK40 SPATA6 JPH3 ADAMTSL4 OSR1 EPHB1 NOS1 ZNF215 FRMD4A GSTM2 NBL1 SCFD1 TMEM115 WNT2 TMEM101 KDR TCL1B CACNG6 GEM LRFN2 LHX2 SERPINB1 FAM180A ZNF608 HOXA3 PAX3 RGMA PCNX2 EGR4 ZMIZ1 MNX1 PCDHA5 SHOX PTRH2 EBF2 C1orf115 GRM3 SLC6A15 ZNF74 SYT10 SHANK3 SLC22A5 SAFB2 LTBP3 AKNA TXLNA EBF1 SYNPO FSCN3 LTB4R2 PCDHGA12 BET1L PHAF1 ADCYAP1 DUOX1 MAGEB3 FGF12 FAM135B NBPF8 PDGFRL DALRD3 GDF15 EDN3 ONECUT1 TFAP2C C11orf52 MOSMO OLFML2B ACR MTAP VPS18 ZNF496 POGZ ACTA1 CD1D ZNRF1 CLPTM1 USH1G IRX1 GRIA4 CES2 NPRL3 TMEM64 GID8 CALCA LRRC8A GRIA1 ANKRD16 IFFO1 CFTR HOXD8 LRRC3B PDE4B TBX15 MTCL3 CCDC89 FMN2 HTR1B KCNA5 PCDHA6 C8orf33 SERPINH1 DHX34 MEF2D PCDHGC3 NID2 NECTIN3 CHAF1B HOXD10 RBMS1 BARHL2 MDGA2 GRM4 ICAM1 ZNF334 PCDHGA2 FOXE1 MYRIP ADARB2 ICAM5 JAGN1 NPY HPCAL4 GSTP1 TRPC6 ZMAT4 RAB6B PIK3C2B ZNF154 IFRD2 GALNT4 CD8A PAX7 PPM1G POU4F1 RIC8A HOXB4 TMEM74B SYN3 KRT6A PDE4C HOXA13 GBX2 MNT RNF216 CDKL2 TMEM184B CNTNAP5 MRPL55 KCNB2 VPS33B HAND1 H1-1 COL25A1 CYB5R3 SLC20A2 CNN1 GAS2L2 RPL27A ARF5 DAP ATP11A BDH2 NEFH GRIN3A RUSC2 IGFBP4 MOS CHAC1 NDRG2 MGAT1 VAC14 STK33 CTNNA1 LY75 ALDH1L2 PCDHGA3 ZNF283 LHX3 JAM3 DLX4 KCNMA1 TAP1 MTNR1B PDGFRA COL16A1 RAB37 BMP2 PCSK2 PPP1R10 MERTK PCNX3 DYNLT2 ARHGEF1 C1QL2 TBX20 TRAM2 CSRP1 NKX2-3 C3orf52 NAV2 STXBP6 PRDM13 H4C1 VSX1 CD70 SALL2 ISL2 SLC35F3 MYOC ASCL4 TBC1D16 HDAC7 NEFL ATP8A2 PPP1R2 HELT EDNRB GSTK1 RAI1 PLEKHA4 SNX33 PCDHA7 GNL1 CACNA1G RNASE1 ANKS3 GAD2 ZDHHC23 SRRM4 EHD3 KCNJ12 SOX14 KLF4 PSMB7 SCTR H3C1 ELAVL3 SLC39A8 NKX2-6 OTOP2 PENK H4C13 ST8SIA3 KIAA1614 SLC27A6 ICAM4 ARHGAP21 ZNF397 LAYN TRIM61 KCNK12 ZIC1 DBN1 TOR1A TMEFF2 LRRTM2 SMC5 IFT140 HOXC5 SPECC1 PCDH12 ATP6V0A4 DEFB1 FFAR4 TRAPPC10 DRAXIN PCDHGB7 PITPNA TMEM11 FHOD1 FOSL2 KCNC2 IL11RA UGT3A1 AGPAT3 MMP14 HMX2 GPR101 NKX2-2 OPRM1 PTPRO EIF5A HTR2C ZNF521 CHCT1 SMIM19 TAF15 RYR2 NXPH3 YWHAQ PITX2 SST COL4A5 HNF1B POM121L2 CCND2 RAB3IL1 SIM2 EVC ZIC4 GPR150 ARL6IP4 CUL7 POU4F2 BSN HOXA11 EFEMP1 SLC15A3 HCRTR2 METTL25B SSBP3 PRKX INTS3 DPP6 ELAVL4 PTPN5 MYL9 PLEKHF1 CACNG3 DAPK2 PCDHB5 ATP2A1 GAD1 ISL1 MSX2 GATA4 OLIG3 GIT1 PCDHGA11 C1QTNF5 BARHL1 PCDHA1 KCNH4 PDPN SLC18A3 ZBTB7A HAX1 ZFP91 GALR1 PDGFRB HOXA6 C14orf39 BEST4 TOX KDM2B GDNF FGF9 CDH23 GRP C10orf53 SIRPA RET CHST3 NEFM CIAO2B ZNF513 ILK SKIC2 MYOD1 RUSC1 PCDHA9 GBA2 TTYH2 SCD5 ZNF584 BRINP3 SLC25A11 IL4I1 NR2E1 ALDH18A1 RCE1 PCDHGA8 CKM ABCB9 DMRT1 KCTD8 INSM1 PHPT1 CCN1 ZIK1 ZSCAN31 DNAAF11 SIGLEC1 ST6GALNAC6 MAMDC4 HEPN1 EVA1C SYNE1 GFI1 PCSK1 RSPO2 IFI27L2 FBN2 TFAP2D ZFHX4 RNF114 KRT6C DNAJC14 C12orf42 SLC13A5 MKX FLOT2 ZNF354C NID1 H3C11 PCDHGB2 PYROXD2 FBXO39 CDH11 GPC5 PLCXD3 RIMS2 FKBP1A SHF SLC17A7 SLC24A2 RUNX3 EIF4E3 SORBS1 GSN PRDM14 NXN PTGDR GATA2 DGAT2 DSC3 ATP5MC2 PPP1R18 CADM3 TRAF3IP3 SDCBP2 NODAL IRF4 ADAMTS14 CCDC136 GRIK5 CHAT LZTS2 NPC2 GRK2 GATA5 SPOCK3 SLC23A2 TMEM132D CNNM2 PAX1 EXOC8 HS3ST6 NMBR FAM20A POC1B NPBWR1 CASKIN2 DCC SFRP2 CACNG8 GJC2 ZFP82 KIF5A ARHGAP26 ZNF532 EDEM2 DNAJB12 MAGI2 EMP1 TCF7L1 SLC23A3 PDE1C TBX2 TCP10L DNM3 PHOX2B RAX EFS DPAGT1 RFX4 MICALL1 MPPED2 PCDHGA4 USF2 VIPR2 KIF19 EVX1 MAP1A ZFYVE28 PCDHA4 ATF5 ATP1B2 BDNF FIBCD1 EN2 NKX2-8 SLC27A3 SLC30A8 CHST11 DIDO1 RORB EP400 ST6GAL2 H2AX GJB2 ASTE1 POU3F2 SERPING1 ATP6V0C SETD5 KIF5C KCNA2 MTUS2 RORC SOX17 RTL6 SLC2A2 SH3BP5 ZNF573 TLX2 TP53I11 S100A5 BCAT1 PRR3 ADAMTS2 NBPF1 SNAP25 RNF187 PPP2R1A HBM PITPNM2 LHX1 TSPAN14 P2RY8 PCDHGA9 NXPH1 ADCY5 NR5A2 LGALS9 FBH1 RANBP3 CRH ABHD16A ATOH1 TESK2 TULP1 ZFR ARHGEF11 PHYHIPL TBR1 MXRA7 CARD10 PACSIN2 C1orf35 SLC32A1 KLHL1 ITPRIPL1 COL14A1 AJAP1 ORMDL2 HGH1 ACADS POU3F3 PAX5 PCDHA8 CA3 KLC2 MFSD1 H4C16 EPHA10 SNTG1 RIBC1 ZBTB48 PRAC1
